Gene lists read by software from the paper's tables and supplementary files (Rummagene). Names were converted to human gene symbols, whatever the organism studied; row order is not kept.

Genes (13): FBXL17, PAH, BICDL2, TTN, MIS18BP1, PTPRC, NOM1, CHAT, NLRP11, SUPT20H, DACT2, DYRK1A, SRBD1
Column: fonc-15-1606647.nxml-Table_1-Gene

Paper: PMC12428474
